Paper: PMC3145032
Source: Rummagene, which extracts columns of genes from supplementary tables. Genes are given as human symbols even where the study used another organism, and not in the table's order.

Column: v1.xml-Table_1-Implicated_gene
Genes (6): ATF7IP, BAK1, DMRT1, KITLG, SPRY4, TERT
